Paper: PMC7009383
Source: Rummagene, which extracts columns of genes from supplementary tables. Genes are given as human symbols even where the study used another organism, and not in the table's order.

Column: EFS2-16-e05288-s001.pdf-142-FOCUS_STEP_3
Caption: List of end points for the active substance and the representative formulation  Click here for additional data file
Genes (6): ACKR2 CD1A CD1D DIO2 DIO3 MAB21L3
